Paper: PMC10845957
Gene lists read by software from the paper's tables and supplementary files (Rummagene). Names were converted to human gene symbols, whatever the organism studied; row order is not kept.

Column: spectrum.02345-22-s0001.pdf-0-Unnamed_5
Genes (16): ACKR2 BAG6 BRI3 C2 C4A CYRIB DIO2 DIO3 F3 F9 H1-0 KRT10 KRT3 RPL10 TSPAN7 WHR1
